Source: Rummagene, which extracts columns of genes from supplementary tables. Genes are given as human symbols even where the study used another organism, and not in the table's order.

Genes (2464): A2ML1, A4GALT, AASDH, ABCA1, ABCA10, ABCA6, ABCA7, ABCA8, ABCB1, ABCB11, ABCB4, ABCB6, ABCB9, ABCC10, ABCC2, ABCC4, ABCC9, ABCE1, ABCG2, ABCG4, ABHD1, ABHD17C, ABL2, ABT1, ACAA2, ACACB, ACAD10, ACADS, ACAN, ACD, ACKR2, ACKR5, ACSBG1, ACSS2, ACTL10, ACTL6B, ACTMAP, ACTR1A, ACVR1C, ACVRL1, ACYP2, ADAM33, ADAMTS13, ADAMTS17, ADAMTS3, ADAMTS6, ADAMTSL2, ADAMTSL3, ADAMTSL4, ADAP1, ADCY3, ADCY9, ADD1, ADGRG1, ADGRG3, ADGRG5, ADGRG6, ADH1A, ADH1B, ADH4, ADH5, ADH6, ADM5, ADORA2A, AEBP1, AFDN, AFF1, AFG2A, AFG2B, AFP, AGAP4, AGBL2, AGBL5, AGFG2, AHI1, AHNAK, AIFM3, AK1, AK3, AK5, AKNA, AKR1A1, AKT1, AKT1S1, ALB, ALDH16A1, ALDH1A1, ALDH1A2, ALDH2, ALDH8A1, ALDOA, ALDOC, ALKBH2, ALOX5, ALPK2, ALPP, ALX3, AMFR, AMPD2, AMZ1, ANAPC10, ANAPC13, ANAPC5, ANAPC7, ANGPTL1, ANGPTL3, ANGPTL8, ANK1, ANKDD1A, ANKDD1B, ANKRD13A, ANKRD17, ANKRD31, ANKRD33, ANKRD52, ANKS1A, ANKUB1, ANKZF1, ANXA3, ANXA7, ANXA9, AP1G1, AP2B1, AP3D1, AP4E1, AP4M1, APC, APOA1, APOA4, APOA5, APOB, APOC1, APOC2, APOC3, APOC4, APOE, APOF, APOLD1, APRT, ARAP1, ARF5, ARHGAP45, ARHGAP8, ARHGEF12, ARHGEF19, ARHGEF2, ARHGEF28, ARHGEF3, ARL17A, ARL17B, ARL2BP, ARL3, ARL6IP4, ARMC9, ARNT, ARPC3, AS3MT, ASH1L, ASPM, ASTN1, ATAD1, ATF7, ATG16L1, ATG16L2, ATG4C, ATG9A, ATP10B, ATP11B, ATP13A1, ATP13A2, ATP1B2, ATP1B3, ATP2A2, ATP2B1, ATP5F1B, ATP5F1E, ATP5MC1, ATP5MC2, ATP5MF, ATP5MF-PTCD1, ATP5MK, ATP6V0D1, ATPAF2, ATRAID, ATXN1, ATXN10, ATXN1L, ATXN2, ATXN3, ATXN7, ATXN7L3, AUH, AURKB, B3GALT4, B4GALNT3, B4GALT1, BABAM2, BACE1, BAG5, BAIAP2, BAK1, BANF1, BAZ1B, BAZ2A, BAZ2B, BBC3, BBS2, BCAM, BCAS3, BCAT2, BCKDHB, BCL2, BCL2A1, BCL2L12, BCL3, BCL6, BCL7B, BDH2, BDNF, BET1L, BFSP1, BGLAP, BHLHA15, BLNK, BLOC1S3, BLTP2, BLTP3A, BMP2K, BMP6, BMP8A, BOC, BOLA1, BOP1, BORCS7, BORCS8, BORCS8-MEF2B, BPTF, BRAP, BRCA2, BRK1, BSND, BSX, BTAF1, BTN1A1, BTN2A1, BTN2A2, BTN3A1, BTN3A2, BTN3A3, BUD13, BUD31, BYSL, C10orf95, C12orf43, C12orf76, C14orf39, C16orf86, C17orf107, C17orf58, C18orf32, C19orf38, C19orf44, C1QTNF4, C1QTNF5, C1S, C1orf146, C1orf185, C20orf144, C20orf173, C2CD2L, C2CD4A, C2orf68, C2orf72, C3orf49, C4orf17, C4orf36, C4orf54, C9, CAB39, CABIN1, CABLES1, CABP1, CACFD1, CACNA1C, CACNA1D, CACNB2, CAD, CALCOCO2, CALHM1, CALHM2, CALM3, CALR, CALR3, CAMK1D, CAMK2B, CAMK4, CAMKK2, CAMTA2, CAPN11, CAPZA1, CARD14, CARD9, CARM1, CARMIL1, CARMIL2, CASC3, CAST, CASZ1, CATSPER1, CBFA2T2, CBFB, CBL, CC2D2B, CCDC116, CCDC12, CCDC121, CCDC125, CCDC13, CCDC152, CCDC158, CCDC159, CCDC163, CCDC17, CCDC18, CCDC40, CCDC47, CCDC63, CCDC66, CCL22, CCNB1, CCND3, CCNJ, CCT3, CD302, CD36, CD46, CD68, CD79B, CDC123, CDC42, CDC42BPB, CDC6, CDH1, CDH3, CDK10, CDK12, CDK2, CDK2AP1, CDK5RAP1, CDK6, CDK7, CDK8, CDKAL1, CDKN1B, CDKN2C, CDON, CDT1, CEBPA, CEBPG, CEBPZ, CELA3A, CELF1, CELF5, CELSR2, CENPA, CENPH, CENPO, CENPT, CEP120, CEP164, CEP250, CEP85L, CEP89, CERS2, CERS6, CERT1, CES1, CETP, CFAP184, CFAP20, CFAP44, CFAP65, CFAP70, CFAP73, CFH, CFHR1, CFHR2, CFHR3, CFHR4, CFHR5, CFI, CFL1, CGREF1, CHAC2, CHCHD7, CHD1L, CHD6, CHD8, CHLSN, CHMP1A, CHMP4A, CHMP6, CHRD, CHRNE, CHST4, CHSY3, CILP2, CIMAP1A, CIMAP1B, CIMIP4, CIRSR, CISD2, CIT, CKB, CKS1B, CLCN2, CLCNKA, CLCNKB, CLDN11, CLDN14, CLIP2, CLK2, CLMP, CLPSL1, CLPSL2, CLPTM1, CLTC, CMIP, CMTM5, CNBD2, CNBP, CNGB1, CNGB3, CNN2, CNNM1, CNNM2, CNPPD1, CNPY2, CNPY4, COA8, COL4A1, COL4A2, COL5A3, COLEC11, COLGALT2, COMMD2, COMMD4, COMMD6, COPB1, COPG1, COPZ1, COQ10A, COQ5, COQ8A, COQ8B, CORO1C, COX15, COX18, COX19, COXFA4L3, CPEB3, CPLANE1, CPLANE2, CPLX3, CPN1, CPNE1, CPNE2, CPNE3, CPNE4, CPPED1, CPS1, CPSF2, CPSF4, CPT1C, CPZ, CR1L, CRB1, CREB5, CRELD1, CRIM1, CRIP1, CRIP3, CRKL, CRLF1, CROCC, CROT, CS, CSF1, CSF3, CSGALNACT1, CSH1, CSH2, CSHL1, CSK, CSMD1, CSNK2A2, CST6, CTC1, CTCF, CTRL, CTSA, CTSK, CTSS, CTSZ, CUL7, CUTA, CUTC, CUX2, CWC25, CWF19L1, CX3CL1, CXCL16, CXCL2, CXCL3, CXCR1, CYFIP2, CYP11B1, CYP11B2, CYP17A1, CYP19A1, CYP1A2, CYP26A1, CYP26B1, CYP26C1, CYP2A6, CYP2A7, CYP3A4, CYP3A5, CYP3A7, CYP7A1, CYP8B1, DAB2, DAGLA, DAND5, DAO, DAP3, DARS1, DAXX, DCAF12, DCAF16, DCP2, DCPS, DCST2, DCUN1D1, DDT, DDTL, DDX28, DDX42, DDX54, DECR2, DEF6, DEPDC1B, DGAT1, DGAT2, DGKA, DGKB, DGKD, DHODH, DHRS13, DHRS9, DHX38, DHX40, DIPK1A, DIS3L2, DLG5, DLK1, DLK2, DMPK, DMRTA2, DMWD, DNA2, DNAAF3, DNAH11, DNAJA4, DNAJB2, DNAJB4, DNAJC27, DNAJC5G, DNAJC9, DNASE2, DNLZ, DNM2, DNM3, DNMBP, DOC2A, DOCK6, DOCK7, DOK4, DOK7, DOT1L, DPAGT1, DPEP1, DPEP2, DPEP3, DPH1, DPM2, DPM3, DPY19L4, DPYSL5, DR1, DRAM1, DRC10, DRC12, DRC3, DRG2, DSCAML1, DSTN, DTX1, DUS2, DYM, DYNLT1, DYSF, E2F1, E2F3, ECD, ECM1, ECPAS, EDC4, EDEM2, EDN3, EEIG1, EFCAB13, EFEMP1, EFHD1, EFNA1, EFNA3, EFR3B, EFS, EGF, EGLN1, EGLN2, EHBP1, EHBP1L1, EIF1AD, EIF2AK3, EIF2B4, EIF2B5, EIF4A1, EIF4A3, EIF4B, EIF4E, EIF4EBP1, EIF5A2, EIF6, ELAPOR1, ELMO3, ELN, ELOVL4, ELOVL6, ELOVL7, ELP6, EMC3, EMG1, EMILIN1, EMILIN3, EML2, EML6, ENDOG, ENG, ENKD1, ENO3, ENPEP, ENSA, ENTPD4, ENTPD7, ENTR1, ENTREP3, EPAS1, EPB41L4A, EPHA2, EPHB4, EPO, EPOR, EPS15L1, EPS8L3, ERAL1, ERBB3, ERCC1, ERCC8, ERGIC2, ERGIC3, ERICH1, ERLEC1, ERP29, ERVW-1, ESR1, ESR2, ESRP1, ESRP2, ESYT1, ETV6, ETV7, EVI5, EXOC3L4, EXOC6, EXOC6B, EXOC8, EYA3, EZR, F12, F13B, FAAP24, FABP3, FABP6, FADS1, FADS2, FADS3, FAF1, FAIM2, FAM131A, FAM131C, FAM133B, FAM13A, FAM149B1, FAM169A, FAM171A2, FAM180B, FAM184B, FAM216A, FAM222A, FAM222B, FAM228A, FAM228B, FAM234A, FAM47E-STBD1, FAM89B, FANCE, FAR2, FARP2, FARSA, FAT3, FBLN5, FBRSL1, FBXL20, FBXO22, FBXO24, FBXO25, FBXO42, FBXO46, FBXO47, FBXW11, FCGR2A, FCGR3A, FCGRT, FCHO2, FCHSD2, FDPS, FEN1, FES, FGF2, FGF21, FGF5, FGFBP3, FGFR4, FIBIN, FIGNL1, FIMP1, FKBP5, FKBP6, FLI1, FLOT2, FLT3LG, FMO5, FN3K, FN3KRP, FNBP1L, FNBP4, FNDC3A, FNDC3B, FNDC4, FNDC9, FOXA2, FOXA3, FOXH1, FOXN4, FOXO1, FRS3, FRYL, FSAF1, FSCN3, FTO, FTSJ3, FUBP1, FUBP3, FURIN, FUT1, FXR2, FZD4, FZD9, G6PC2, GAA, GAB2, GAD2, GADD45GIP1, GALNS, GALNT2, GAR1, GATAD1, GATAD2A, GATM, GBA1, GBGT1, GCC1, GCDH, GCK, GCKR, GCSAML, GDF11, GDF2, GDF5, GDPD3, GEMIN7, GFI1, GFM2, GFOD2, GFY, GGA1, GGCX, GGT1, GGT5, GH1, GH2, GHR, GHSR, GIGYF1, GIGYF2, GINS3, GIP, GIPC2, GIPR, GIT2, GJA1, GLB1L, GLDN, GLIS1, GLIS3, GLMN, GLMP, GLP1R, GLT8D1, GLTP, GMIP, GML, GMPR, GMPR2, GNA12, GNA15, GNAO1, GNAS, GNAT2, GNAT3, GNB2, GNG2, GNL3, GNPAT, GOLPH3L, GOLT1B, GON4L, GOSR2, GOT1, GP1BA, GP9, GPAM, GPATCH8, GPBP1L1, GPC5, GPER1, GPN1, GPN3, GPR155, GPR4, GPR75, GPR75-ASB3, GPR78, GPR84, GPSM1, GPT, GRB10, GRHL1, GRK6, GRM4, GRPEL1, GSDMA, GSDMC, GSS, GSTM1, GSTM2, GSTM5, GSTT2, GSTT2B, GTF2B, GTF2E2, GTF2H5, GTF3C2, GTPBP4, GUCD1, GXYLT1, GYS1, GYS2, H1-1, H1-10, H1-2, H1-3, H1-4, H1-6, H2AC1, H2AC11, H2AC12, H2AC20, H2AC21, H2AC4, H2AC6, H2AC7, H2AC8, H2AX, H2BC1, H2BC11, H2BC12, H2BC21, H2BC3, H2BC5, H2BC9, H3C1, H3C2, H3C3, H3C4, H3C6, H3C7, H3C8, H4C1, H4C2, H4C3, H4C4, H4C5, H4C6, H4C7, H4C8, H4C9, HAPLN4, HAVCR1, HBA1, HBA2, HBM, HBQ1, HBS1L, HBZ, HCAR1, HCAR2, HCAR3, HCN3, HCN4, HCRTR2, HDAC5, HDAC9, HECTD4, HEPHL1, HERPUD1, HEYL, HFE, HGFAC, HHATL, HHEX, HHIP, HIC1, HIC2, HIF1AN, HIF3A, HIGD1A, HINFP, HIRIP3, HJURP, HMBS, HMCES, HMG20A, HMGA1, HMGA2, HMGCR, HNF1A, HNF1B, HNRNPH3, HNRNPR, HOOK2, HORMAD1, HOXB1, HOXB2, HOXB3, HOXB4, HOXB5, HOXB6, HP, HPCAL4, HPDL, HPN, HPR, HPS1, HPSE2, HS1BP3, HS3ST4, HSD17B11, HSD17B13, HSD17B14, HSD17B6, HSF1, HSPA6, HSPA8, HTR2B, HVCN1, IAPP, ICAM2, IDE, IDI1, IDI2, IFT172, IFT20, IFT81, IGF1, IGF1R, IGF2, IGF2BP2, IGF2R, IGFBP4, IGFBP7, IGFL1, IGFL2, IGFL4, IHH, IKZF1, IKZF3, IKZF4, IL17RC, IL23A, IL25, IL36RN, IL38, IL40, IL4I1, IL6, IL6R, ILF3, ILRUN, IMP3, IMPA2, INA, INCA1, INO80E, INPP5A, INPP5D, INPP5E, INS, INS-IGF2, INSL6, INSR, INTS10, INTS3, IP6K3, IPO4, IQGAP2, IRAK2, IRF2BP1, IRF3, ISCA2, IST1, ISY1, ISY1-RAB43, ITGA1, ITGA2B, ITGA6, ITGA7, ITGB3, ITIH1, ITIH3, ITIH4, ITPKC, ITPR1, ITPR3, ITSN2, IVL, IZUMO1, IZUMO1R, JAK2, JHY, JMJD1C, JPH1, KANK1, KANK2, KANK4, KANSL1, KAT2B, KAT5, KBTBD4, KCNK3, KCNN3, KCNQ1, KCNQ5, KCNT2, KCTD10, KCTD13, KCTD17, KCTD20, KCTD21, KGD4, KHK, KIAA0232, KIAA1671, KIAA2013, KIF11, KIF1C, KIF9, KIFC1, KIFC2, KIFC3, KLC1, KLC4, KLF1, KLF14, KLF2, KLHDC3, KLHDC7B, KLHL18, KLHL27, KLHL40, KLHL8, KLRG1, KMT5A, KPNA2, KPNB1, KRABD1, KRTCAP2, KRTCAP3, KSR2, KXD1, KYAT3, L3MBTL3, LARP4B, LASP1, LCAT, LCE6A, LCORL, LCT, LDAH, LDHAL6A, LDHB, LDLR, LEF1, LEMD2, LEP, LGALS1, LHX3, LHX5, LIMD2, LIN28B, LIPC, LIPG, LITAF, LLGL1, LMAN1L, LMAN2, LMF2, LMNA, LMO7, LMTK1, LMTK2, LOC400499, LOXL2, LPA, LPAR2, LPCAT3, LPIN3, LPL, LRATD2, LRCH4, LRIT3, LRMDA, LRP2, LRP4, LRPAP1, LRRC10B, LRRC14, LRRC36, LRRC37A2, LRRC3C, LRRC46, LRRC75A, LRRC75B, LTBP1, LTBP2, LTBP3, LUC7L, LY6K, LY75, LY75-CD302, LYN, LYZL6, M6PR, MACF1, MACO1, MADD, MAEA, MAN2A2, MAN2C1, MANBA, MAP1B, MAP1LC3A, MAP2K6, MAP3K12, MAP3K19, MAP3K20, MAP3K3, MAP4K2, MAPK14, MAPK3, MAPKAPK5, MAPRE3, MAPT, MARK3, MARK4, MARVELD3, MAST1, MAST2, MAT2A, MAU2, MCAM, MCC, MCL1, MCM6, MCU, MDP1, MEA1, MECOM, MED1, MED20, MED22, MED24, MEF2B, MEIOSIN, MEN1, METAP1, METAP1D, MEX3A, MFAP2, MFN2, MFRP, MIA, MIEF2, MIF, MIGA1, MIIP, MINDY1, MINK1, MIP, MKLN1, MLEC, MLXIPL, MMAB, MMACHC, MMP15, MMP19, MMP24, MMP9, MNAT1, MOGAT2, MOS, MOSPD3, MOV10, MPDU1, MPG, MPHOSPH10, MPHOSPH9, MPRIP, MPST, MPV17, MRC1, MROH2A, MRPL10, MRPL14, MRPL2, MRPL33, MRPS16, MRPS31, MRTFA, MSANTD1, MSL2, MSS51, MSTO1, MT1E, MT1F, MT1G, MT1H, MT1X, MT2A, MT3, MT4, MTCH2, MTF2, MTHFD1, MTHFD2L, MTMR11, MTNR1B, MTRFR, MTTP, MTX1, MUC1, MUC8, MUSTN1, MUTYH, MVK, MXD3, MXI1, MYB, MYBPC2, MYBPC3, MYBPHL, MYH14, MYH6, MYH7, MYL2, MYL3, MYL6, MYL6B, MYL7, MYMK, MYO15A, MYO1B, MYO1H, MYO3A, MYO5B, MYO9B, MYOF, MYOZ1, MYPOP, MYRF, N4BP2L1, NAA25, NABP2, NACA, NAGS, NANOS2, NARS2, NASP, NBEAL2, NCAN, NCAPG, NCAPH2, NCLN, NCOA1, NCOA2, NCOA4, NCOA5, NCOA6, NCOA7, NCOR2, NDFIP1, NDUFA13, NDUFAF2, NDUFAF7, NDUFB1, NDUFS3, NECAB3, NECTIN2, NEDD4L, NEDD8, NEDD8-MDP1, NEGR1, NEIL1, NEK4, NEK8, NELFCD, NEO1, NEXN, NFATC1, NFATC3, NFKB1, NFS1, NHEJ1, NHERF4, NHSL1, NID2, NIPBL, NIPSNAP3A, NIPSNAP3B, NISCH, NKAIN1, NKPD1, NKX1-1, NKX2-3, NLK, NLRC5, NLRP6, NLRX1, NME4, NOA1, NOL12, NOMO1, NOSIP, NOSTRIN, NOTCH1, NOVA2, NPC1, NPC2, NPEPPS, NPFF, NPIPA1, NPPC, NPR3, NPRL3, NPTX1, NR1D1, NR1H4, NR2C2AP, NRBF2, NRBP1, NREP, NRG4, NRN1L, NRXN2, NSD1, NSMAF, NSUN5, NT5C1A, NT5C2, NT5DC2, NTAN1, NUCLEOLIN, NUDT13, NUDT3, NUDT5, NUDT6, NUP155, NUP160, NUP210L, NUP37, NUP93, OAS1, OAS2, OAS3, OASL, OBP2B, OCIAD1, OCIAD2, ODAD3, ODF4, OGFOD1, OGFOD2, OIT3, OPA3, OR10A7, OR10P1, OR10X1, OR10Z1, OR2AP1, OR2K2, OR2W3, OR4F21, OR6C6, OR6C68, OR9K2, ORAI1, ORM1, ORM2, ORMDL3, OST4, OTUD4, OTUD7B, OTX1, OVCA2, OVCH1, P2RX4, P2RX7, P4HA1, PA2G4, PABPC4, PACSIN1, PADI2, PAFAH1B2, PAH, PAIP2B, PAN2, PANX1, PAPPA2, PAPSS2, PAQR6, PARD6A, PARPBP, PARVB, PASK, PAX4, PAX8, PBLD, PBRM1, PBX4, PBXIP1, PCCB, PCGF6, PCIF1, PCNX3, PCOLCE, PCSK5, PCSK6, PCSK7, PCSK9, PDAP1, PDCD11, PDE10A, PDE3A, PDE3B, PDE4D, PDE8A, PDIA5, PDK1, PDX1, PDXDC1, PDXP, PEAK1, PEMT, PEPD, PEX1, PEX12, PEX6, PFAS, PFDN6, PFN1, PFN3, PGAP6, PGC, PGS1, PHAF1, PHB2, PHC1, PHETA1, PHF1, PHF12, PHF20, PHLPP2, PI4KA, PIEZO1, PIF1, PIGS, PIGU, PIH1D1, PIK3R3, PILRA, PILRB, PIP4K2B, PIP5K1B, PIP5KL1, PITPNC1, PITPNM2, PIWIL3, PKD2, PKD2L1, PKLR, PKN2, PKN3, PLA2G12B, PLA2G15, PLA2R1, PLAG1, PLB1, PLBD2, PLCE1, PLCG1, PLCL2, PLD2, PLEKHG1, PLEKHO2, PLG, PLLP, PLN, PLOD1, PLPPR2, PLTP, PLXDC1, PMCH, PMEL, PMF1, PMF1-BGLAP, PMFBP1, PMPCA, PMVK, PNMA8B, PNPLA3, POC5, POLD1, POLD2, POLDIP2, POLK, POLR2B, POLR2E, POLR2H, POLR3K, POM121, POMC, POMGNT1, POP7, POU2F3, PPA2, PPARA, PPARD, PPHLN1, PPM1D, PPM1G, PPM1J, PPM1M, PPP1CC, PPP1R13B, PPP1R16A, PPP1R37, PPP1R3C, PPP2R3A, PPP2R5D, PPP3CB, PPP4C, PPTC7, PRDM14, PRDM6, PRDX1, PREB, PRELID1, PRELID3B, PRICKLE1, PRICKLE2, PRICKLE4, PRIM1, PRKAB2, PRKACB, PRKAR1B, PRKCE, PRKD3, PRKG2, PRLR, PRMT1, PRMT7, PROCA1, PRR12, PRR29, PRR30, PRR5-ARHGAP8, PRRG2, PRSS23, PRUNE1, PSCA, PSD4, PSKH1, PSMA1, PSMA5, PSMB10, PSMB6, PSMC3, PSMC5, PSMD1, PSMD13, PSMD3, PSMD6, PSME3IP1, PSME4, PSRC1, PSTPIP1, PTCD1, PTCH1, PTGES3, PTGIR, PTH1R, PTH2, PTK7, PTPMT1, PTPN11, PTPN14, PTPN23, PTPN3, PTPN6, PTPN9, PTPRC, PTPRH, PTPRJ, PTPRK, PTPRN, PTRH2, PTRHD1, PXN, PXT1, PYGM, PYGO2, PYM1, PYROXD1, PYROXD2, PYY, QPCT, QPCTL, QSOX2, QTGAL, QTRT1, R3HCC1, R3HDM1, RAB11FIP3, RAB24, RAB2B, RAB34, RAB3GAP1, RAB3IL1, RAB40B, RAB43, RAB4B, RAB5B, RABGGTA, RAD17, RAD23A, RAD9B, RAET1L, RAI1, RALGDS, RALGPS2, RANBP10, RAPGEF4, RAPSN, RASA2, RASAL1, RASAL2, RASD1, RASGRP2, RASIP1, RASL10B, RASSF6, RBFOX1, RBFOX3, RBKS, RBM12, RBM19, RBM39, RBM48, RBMS2, RBMXL1, RBP3, RBPMS, RCL1, RCN3, RCOR1, RDM1, RECQL, RECQL4, REEP3, REEP5, RELA, RELB, RESP18, REST, RETREG2, REX1BD, REXO4, RFC2, RFLNA, RFT1, RFXANK, RGL2, RGL3, RGS12, RGS14, RGS17, RHBDF1, RHBG, RHCE, RHD, RHOC, RIC8A, RILPL2, RIMBP3C, RIOK3, RIPOR1, RITA1, RMC1, RMDN1, RNASEH1, RNASEH2A, RNASEH2C, RNF146, RNF167, RNF181, RNF212B, RNF213, RNF214, RNF26, RNF41, RNF6, RNFT1, ROMO1, RORA, RPAP2, RPEL1, RPGRIP1, RPH3A, RPIA, RPL10A, RPL13A, RPL17, RPL17-C18orf32, RPL22L1, RPL23, RPL23A, RPL41, RPL5, RPL6, RPL7A, RPRML, RPS10, RPS10-NUDT3, RPS11, RPS18, RPS26, RPS6KB1, RPS7, RPTOR, RRAS, RRAS2, RRBP1, RREB1, RRH, RRN3, RRP36, RSPH6A, RSPO3, RSPRY1, RSRP1, RTBDN, RTN4RL1, RTP2, RTRAF, RUFY2, RUFY4, RUNDC3B, RUNX2, RUSC1, RUVBL2, RXRG, RYBP, RYK, S100A12, S100A3, S100A4, S100A5, S100A6, S100A7A, S100A9, S1PR4, SACK1B, SACK1C, SAE1, SAG, SAMM50, SAP25, SARM1, SARNP, SART1, SAT2, SAXO4, SBF2, SBNO1, SBNO2, SCAF1, SCAMP2, SCAMP3, SCAND1, SCAP, SCARB1, SCD, SCD5, SCGB1A1, SCGB1C1, SCGN, SCIMP, SCN1B, SCN4A, SCN5A, SCO2, SCRN2, SCRN3, SCRT1, SCUBE3, SDCBP, SDF2, SDF2L1, SDHB, SDIM1, SDR16C5, SDS, SEC16A, SEC16B, SEC31B, SELENOP, SELPLG, SEMA3C, SEMA3G, SENP3, SERAC1, SERINC2, SERPINA3, SERPINA5, SERPIND1, SERPINF1, SERPINF2, SERPINH1, SESN2, SET, SETD2, SETDB1, SF1, SF3B4, SFMBT1, SFTPB, SFXN2, SFXN5, SGSH, SGSM1, SGSM2, SGSM3, SH2B3, SH3BGRL2, SH3BP1, SH3BP2, SH3PXD2A, SHBG, SHC1, SHE, SHMT1, SHROOM3, SIDT1, SIDT2, SIGLEC1, SIGLEC11, SIK3, SIN3A, SINHCAF, SIPA1, SIRPA, SIRT3, SIX1, SIX2, SIX3, SIX4, SIX5, SIX6, SKIC8, SLC12A3, SLC12A4, SLC12A5, SLC12A9, SLC14A1, SLC14A2, SLC17A1, SLC17A2, SLC17A3, SLC17A4, SLC17A7, SLC22A11, SLC22A12, SLC22A2, SLC22A3, SLC22A7, SLC23A3, SLC25A11, SLC25A12, SLC25A15, SLC25A16, SLC25A28, SLC26A11, SLC26A8, SLC27A3, SLC28A2, SLC2A11, SLC2A2, SLC2A6, SLC30A3, SLC30A8, SLC33A2, SLC34A1, SLC35D4, SLC35F1, SLC39A12, SLC39A13, SLC39A5, SLC44A2, SLC46A1, SLC4A1, SLC4A1AP, SLC50A1, SLC52A1, SLC5A6, SLC68A1, SLC6A13, SLC7A1, SLC7A13, SLC7A6, SLC7A6OS, SLC7A9, SLC8B1, SLC9A5, SLC9B1, SLC9B2, SLCO1A2, SLCO1B1, SLCO1B3, SLCO1C1, SLFN12L, SLFN14, SMARCA4, SMARCC2, SMARCD2, SMG5, SMG6, SMIM29, SMPD3, SMPDL3B, SNAP29, SNAPC4, SND1, SNF8, SNRNP25, SNRNP40, SNRNP70, SNRPA, SNRPD2, SNRPD3, SNTA1, SNUPN, SNX13, SNX17, SNX33, SNX9, SOCS2, SORT1, SOX15, SOX9, SP100, SP9, SPACDR, SPAG4, SPAG5, SPAG7, SPATA21, SPATA2L, SPATA3, SPATA31H1, SPATA33, SPC24, SPC25, SPCS1, SPDEF, SPECC1L, SPI1, SPIB, SPICE1, SPINK2, SPMAP1, SPMIP8, SPMIP9, SPOUT1, SPP1, SPPL2A, SPPL3, SPR, SPRTN, SPRYD3, SPTA1, SPTBN1, SPTY2D1, SPX, SREBF1, SRP19, SRPK1, SRR, SRSF3, SSBP3, SSH1, SSR2, ST3GAL4, ST6GALNAC4, ST6GALNAC6, ST7L, STAB1, STAG1, STAM, STARD10, STAT2, STC1, STEAP1B, STH, STIMATE, STIMATE-MUSTN1, STK16, STK38, STK39, STKLD1, STN1, STRADA, STRIP1, STXBP6, SUFU, SUGP1, SUOX, SUPT16H, SUPT3H, SUPT6H, SUPT7L, SURF1, SURF2, SURF4, SURF6, SUSD2, SV2A, SV2C, SVOP, SWAP70, SWSAP1, SYCE2, SYCE3, SYF2, SYMPK, SYN3, SYNGAP1, SYNJ2, SYT11, SYT5, SYT7, SYTL3, SZRD1, TAC3, TADA2B, TAF11, TAF4, TAF5, TAF6, TAF8, TAF9, TAFA3, TAGLN, TANGO6, TAOK2, TAPBP, TARBP2, TARS2, TASOR, TAT, TBC1D13, TBC1D14, TBC1D16, TBC1D17, TBC1D32, TBC1D4, TBCD, TBKBP1, TBL2, TBX2, TBX5, TBX6, TBXT, TCEA3, TCF21, TCF23, TCF7L1, TCHP, TCP11, TCTN1, TDRD10, TDRD15, TDRD9, TDRP, TEAD3, TECPR1, TECTB, TEDC1, TERT, TESK2, TET1, TET2, TEX35, TFAP2B, TFAP2D, TFDP2, TFEB, TFR2, TFRC, TGFB2, TGM1, TH, THBS3, THEMIS, THOC1, THOC7, THPO, THRA, THRB, TIMD4, TIMELESS, TIMM23, TIMM29, TINF2, TIPE3, TLCD1, TLCD2, TLCD3B, TLCD5, TLR9, TM4SF4, TM6SF2, TM9SF1, TMC6, TMC8, TMED1, TMED5, TMEM101, TMEM116, TMEM119, TMEM121, TMEM131L, TMEM150A, TMEM150C, TMEM171, TMEM174, TMEM18, TMEM181, TMEM214, TMEM219, TMEM236, TMEM258, TMEM266, TMEM270, TMEM50A, TMEM59L, TMEM63B, TMEM69, TMEM72, TMEM79, TMEM97, TMPRSS11A, TMPRSS6, TMT1B, TMUB2, TNFAIP1, TNFAIP2, TNFRSF13B, TNFSF12, TNFSF12-TNFSF13, TNFSF13, TNKS2, TNNC1, TNNI3, TNNT1, TNPO1, TNRC6B, TNRC6C, TNS2, TOE1, TOM1L2, TOMM40, TOMM6, TONSL, TOP1, TOP3A, TOX4, TPCN1, TPM3, TPPP3, TRAF3, TRAF4, TRAFD1, TRAPPC6A, TRIB1, TRIM22, TRIM36, TRIM38, TRIM46, TRIM5, TRIM50, TRIM54, TRIM58, TRIM67, TRIM8, TRIP11, TRMT10A, TRMT61A, TRPC4AP, TRPM7, TRPM8, TRPS1, TRPV4, TSACC, TSEN15, TSG101, TSNAXIP1, TSPAN1, TSPAN16, TSPAN3, TSR1, TSSK4, TSSK6, TST, TTBK1, TTK, TUBA4A, TUBB1, TUBD1, TULP1, TULP4, TWF2, TXNL4B, TYMP, UBA52, UBAP2, UBE2D3, UBE2E2, UBE2L3, UBE2Q2, UBE2Z, UBE3B, UBTF, UBXN2B, UBXN4, UCHL3, UCN, UEVLD, UGT1A1, UGT1A10, UGT1A3, UGT1A4, UGT1A5, UGT1A6, UGT1A7, UGT1A8, UGT1A9, ULBP1, ULK3, UNC119B, UNCX, UNG, UPB1, UQCC1, UQCC2, UQCC5, USB1, USP1, USP14, USP24, USP30, USP33, USP35, USP39, USP40, USP49, USP50, USP54, USP6, USP8, UVRAG, UVSSA, VAMP5, VAMP8, VEGFA, VHL, VHLL, VMA12, VMP1, VPS13C, VPS29, VPS37D, VPS52, VPS9D1, VRK3, VTN, WASHC2C, WASHC3, WBP1L, WDR46, WDR70, WDR72, WDR81, WFS1, WHRN, WIPF2, WIPI1, WNT2B, WNT3, WNT4, WNT8B, WNT9B, WWP1, WWTR1, XKR6, XKR8, XRCC3, YAF2, YDJC, YIPF2, YJEFN3, YKT6, YPEL2, YPEL3, YY1AP1, ZAR1L, ZBED8L, ZBTB20, ZBTB22, ZBTB38, ZBTB39, ZBTB41, ZBTB42, ZBTB7B, ZBTB9, ZC3H10, ZC3H4, ZC3HAV1, ZCCHC17, ZCRB1, ZCWPW1, ZDHHC1, ZDHHC19, ZEB1, ZER1, ZFAND2B, ZFAND4, ZFAT, ZFHX3, ZFP3, ZFP90, ZFPM2, ZFTRAF1, ZFYVE21, ZHX3, ZKSCAN5, ZMIZ1, ZMIZ2, ZMYND15, ZNF143, ZNF19, ZNF23, ZNF232, ZNF296, ZNF318, ZNF319, ZNF322, ZNF335, ZNF366, ZNF385A, ZNF394, ZNF436, ZNF444, ZNF473, ZNF512, ZNF513, ZNF594, ZNF596, ZNF638, ZNF655, ZNF750, ZNF76, ZNF787, ZNF789, ZNF800, ZNF821, ZNF827, ZNRD2, ZPR1, ZRANB3, ZSCAN25, ZSWIM5, ZSWIM6, ZZZ3
Column: mmc5.xlsx-S6_Gene_mapping-Unnamed_9

Paper: PMC9903843 (part 3 of 3)
